Paper: PMC6226176
Source: Rummagene, which extracts columns of genes from supplementary tables. Genes are given as human symbols even where the study used another organism, and not in the table's order.

Column: pone.0207007.s005.xlsx-Fig_9-Unnamed_1
Caption: repeated at least 2 times with similar results. Underlying data can be found in **S1 Data**  Underlying data for data figures and supplemental figures.(XLSX)  Click here for additional data file
Genes (12): CCL2 CCL4 CCL5 CD33 ERBB2 FCGR1A IL10 IL16 IL6 ITGAM LRP1 TLR2
